Paper: PMC3539862
Gene lists read by software from the paper's tables and supplementary files (Rummagene). Names were converted to human gene symbols, whatever the organism studied; row order is not kept.

Column: 1755-8794-5-62.nxml--Gene_names; 1755-8794-5-62.pdf-2-Gene
Caption: All PMF-based identification data were collected in the supplementary mass spectral data (Additional file **1**)  Differentially expressed proteins in mitochondria of metastatic 5-8F compared to non-metastatic 6-10B cells, identified by 2D-DIGE and MS (Ratio = 5-8F/6-10B; +, up-regulated; -, down-regulated)PRDX3PRDX6SOD2IDH3BPDIA5COX5AETFAVDAC1VDAC2ECH1PHBSERPINB5EIF5APSMC4MRPL12CALU
Genes (16): CALU, COX5A, ECH1, EIF5A, ETFA, IDH3B, MRPL12, PDIA5, PHB1, PRDX3, PRDX6, PSMC4, SERPINB5, SOD2, VDAC1, VDAC2
